Paper: PMC10683306
Gene lists read by software from the paper's tables and supplementary files (Rummagene). Names were converted to human gene symbols, whatever the organism studied; row order is not kept.

Column: 13287_2023_Article_3564.nxml--Pathogenic_gene_and_locus
Genes (13): CRX, RP1, RS1, PRPF8, RP9, CRB1, SLC7A14, USH2A, NMNAT1, RDH12, AIPL1, PRPH2, RHO
